Paper: PMC6173361
Gene lists read by software from the paper's tables and supplementary files (Rummagene). Names were converted to human gene symbols, whatever the organism studied; row order is not kept.

Column: oncotarget-09-33500-s003.docx-0-Supplementary_Table_5_Upregulated_proteins_in_U87-MФ_siSham_compared_to_MФ_siSham_1
Caption: list of proteins that were upregulated in U87-stimulated MQs versus MQs without U87 treatment (**Supplementary Table 5**)
Genes (53): IL1B, ATP5F1B, GSR, ALDH18A1, PSAP, ACADVL, CYCS, PSMD13, MTX2, CALR, DNAJC10, PSMA5, HNRNPM, RAB1A, PSMB5, CPT2, ME1, RPL18A, ENG, H1-0, VAT1, S100A9, TARDBP, MARCKSL1, EPB41L3, RAB5C, RAB6A, CTSS, ACOX1, NAPA, HMGCL, TMED4, ETFA, PITRM1, PPIA, PTPN1, TNS3, PLAU, EEF1G, RPS18, SQOR, ACSL5, S100A8, MCCC2, NAMPT, COX6B1, GLA, SF3B1, HNRNPC, DLAT, RUVBL2, RRBP1, TOP1

Column: oncotarget-09-33500-s002.docx-0-Symbol
Caption: derived from CECR1-silenced (Dharmacon) versus siSham treated MQs were analyzed by mass spectrometry (Figure **2**)
Genes (67): STIP1, HLA-A, UGGT1, ETFA, COX6B1, GSR, SEPTIN7, NAPA, PNPT1, ISG15, MBOAT7, HLA-C, POR, PFN1, GRN, TIMP1, SLC25A11, PHB2, ZYX, ELAVL1, GPD2, LACTB2, NSF, RPL18A, RAB1A, G6PD, TAP1, GALM, VAT1, SCP2, RRBP1, RPS11, ACOX1, ITGB1, TXN, SAMHD1, CPT2, CALR, H1-0, MYL12B, FKBP3, RPL6, COL6A1, FMNL1, STOM, ATP5PD, HSD17B11, CAT, OCIAD1, TAP2, IMPA1, SEC63, ITGB7, APOBR, EVL, ADAR, HLA-B, CTSS, WDFY1, SNX1, IDH1, TGFB1, TAPBP, TCIRG1, HNRNPC, TAF15, CHCHD3

Column: oncotarget-09-33500-s004.docx-0-Symbol
Caption: (Figure 6A). Similarly, the comparison of enriched proteins in U87-stimulated MQs versus non-stimulated MQs (**Supplementary Table 6**)
Genes (57): PRDX1, SNX2, HSP90AA1, ALDOA, HSPH1, RCN2, COPE, EZR, CAPG, PRDX6, PEPD, GSTP1, STMN1, UPP1, CSRP1, ENO1, YWHAQ, FKBP8, RPL13A, EEF1A1, RAB21, APEH, CACYBP, LAT2, RPL31, ANXA2, PA2G4, MIF, RARS1, PCBP1, RPL17, PTGES3, P3H1, PAK2, FASN, CAPZA1, ITGAX, LAMP2, NAXE, ACO2, ATP6V1H, ACTB, CNDP2, CAMK1, CCT3, PFKL, PGAM1, TUBB, ATG7, ARHGAP4, PSME1, MTSS1, PPP2R1A, CORO1A, GFPT1, TLN1, TUBA1C
